Paper: PMC9004192
Gene lists read by software from the paper's tables and supplementary files (Rummagene). Names were converted to human gene symbols, whatever the organism studied; row order is not kept.

Column: 12860_2022_418_MOESM1_ESM.docx-1-HET-1A
Caption: Additional file 1
Genes (5): BMP4, CDX2, MT-CO2, MUC2, MYB
